Paper: PMC9483093
Gene lists read by software from the paper's tables and supplementary files (Rummagene). Names were converted to human gene symbols, whatever the organism studied; row order is not kept.

Column: fimmu-13-937406.nxml--Target_molecule
Caption: be used to modulate these targets in favor of the antitumor immune response ( **Table 1**)  Current tumor-suppressor reagents that regulate immune cell function by modulating their lipid metabolismCPT1APD-1/PD-L1CTLA-4CD36FASN_LXRmTORCOX-2
Genes (5): CD36, CPT1A, CTLA4, FASN, PTGS2
